Paper: PMC12653754
Gene lists read by software from the paper's tables and supplementary files (Rummagene). Names were converted to human gene symbols, whatever the organism studied; row order is not kept.

Column: life-15-01658.nxml-Table_1-Gene
Genes (6): LEP LEPR MC3R MC4R PCSK1 POMC

Column: life-15-01658.nxml-Table_2-Gene_Locus
Genes (30): ADCY3 APOA2 ARNT2 BDNF CPE FTO GNPDA2 GRPR ISL1 LEP LEPR LRP2 MC3R MC4R MYT1L NEGR1 NEUROG3 NPY NTRK2 OTP OXT PCSK1 POMC POU3F2 SEC16B SH2B1 SIM1 SLC6A14 TMEM18 TUB

Column: life-15-01658.nxml-Table_4-Gene
Genes (12): BDNF FTO GNPDA2 MAP2K5 MC3R MC4R NEGR1 PCSK1 POMC SEC16B SLC6A14 TMEM18
